Paper: PMC10148390
Gene lists read by software from the paper's tables and supplementary files (Rummagene). Names were converted to human gene symbols, whatever the organism studied; row order is not kept.

Column: 12953_2023_Article_208.nxml--Gene_Name
Caption: protein samples had good parallelism, clear protein bands, and no protein degradation (Supplementary Data S**1**)  Differential proteins analysis listPHEXTMSB4XHSBP1TIMM8AMS4A14S100A6ATP5PFMT1XTIMM9TIMM8BIGF2RPS29VTNTLK2PLEKHG7DPY30WDR34MT1EAPOEMETTL7BMGRN1ZMYM2ZDHHC18UBAC1ATXN3MPV17L2CNNM4RECQL4OSGEPL1PDLIM3DAAM1KIF7KDM5BSFXN5PKMYT1ANKRD11AAMDCKRT14C3NUDT10TCP11X2DCDATAD2B
Genes (43): AAMDC, ANKRD11, APOE, ATAD2B, ATP5PF, ATXN3, C3, CNNM4, DAAM1, DCD, DPY30, DYNC2I2, HSBP1, IGF2, KDM5B, KIF7, KRT14, MGRN1, MPV17L2, MS4A14, MT1E, MT1X, NUDT10, OSGEPL1, PDLIM3, PHEX, PKMYT1, PLEKHG7, RECQL4, RPS29, S100A6, SFXN5, TCP11X2, TIMM8A, TIMM8B, TIMM9, TLK2, TMSB4X, TMT1B, UBAC1, VTN, ZDHHC18, ZMYM2
